Paper: PMC12502370
Gene lists read by software from the paper's tables and supplementary files (Rummagene). Names were converted to human gene symbols, whatever the organism studied; row order is not kept.

Column: 13287_2025_4631_MOESM1_ESM.docx-1-Gene_Name
Genes (8): KRT2 FLG2 MASP2 SALL3 IRAG2 LGALS1 SAA2-SAA4 SLC25A6

Column: 13287_2025_4631_MOESM1_ESM.docx-1-Gene_Symbol
Genes (7): SLC25A6 SALL3 SAA2-SAA4 LGALS1 MASP2 KRT2 FLG2
